Paper: PMC8626936
Gene lists read by software from the paper's tables and supplementary files (Rummagene). Names were converted to human gene symbols, whatever the organism studied; row order is not kept.

Column: 12935_2021_2340_MOESM6_ESM.docx-1-Antibody_Name
Caption: goat anti-rabbit IgG at 4 °C (The antibody information was shown in Additional file **6**)  Additional file 6. Antibodies used in IHC. Antibodies used in WB
Genes (7): GAPDH ITGA6 KIF20A PTGS2 RPL31 RPS15A TMED3

Column: 12935_2021_2340_MOESM8_ESM.docx-0-Primer_Name
Caption: was used as an internal control. The primer sequences were listed in Additional file **8**  Additional file 8. Primersused in qPCR
Genes (17): COG2 HSPA13 HSPA4L HSPA8 KIF20A KIF20B KIF23 MAPK3 MAPK9 MMP1 MYC NEDD4 PIK3CD PLAC8 PRKCA PTGS2 TMED3
